Source: Rummagene, which extracts columns of genes from supplementary tables. Genes are given as human symbols even where the study used another organism, and not in the table's order.

Genes (24): ACKR3, ALG1, AOC3, CCL2, CCL25, CCL3, CCL4, CCR1, CCR5, CD163, CXCL1, CXCL10, CXCR3, CXCR4, CYP7A1, CYP8B1, IL10, MT2A, NOS3, RIPK1, RIPK3, SERPINE1, SOX9, TIMP1
Column: cells-08-01467.nxml--Unnamed_0
Caption: observed between these house-keeping genes, we continued the experiments with SDHA, as shown in **Table 1**  Selection of genes significantly regulated in livers of TGR5 wildtype (WT) and TGR5 knockout (KO) after LCA feeding for 84 h as compared to chow-fed animals of the same genotypes. Data were generated by real-time PCR, as described in Section 2—Materials and Methods. Gene expression is presented in relation to the house-keeping gene SDHA. Values for WT mice on chow diet were set to 1.0. * Significantly different as compared to chow-fed animals of the same genotype (p < 0.05); ** significantly different as compared to chow-fed animals of the same genotype (p < 0.01); # significantly different as compared to WT animals of the same treatment group (p < 0.05). All data are expressed as mean ± SEM. Green and red boxes indicate a statistically significant downregulation or upregulation, respectively, of a gene in TGR5 KO as compared to WT littermates receiving the same treatmentCol1α1Col1α2PAI-1TIMP-1VEGF-CeNOSVAP-1CD163CCR1CCR5CXCR3CXCR4CXCR7CCL2CCL3CCL4CCL25CXCL1CXCL10IL1βIL10TNFαTGF-β2TGFβR1CyclinD1SOX9Caspase3RIPK1RIPK3MT-1MT-2CYP7A1CYP8B1

Paper: PMC6912679
